Paper: PMC4510490
Source: Rummagene, which extracts columns of genes from supplementary tables. Genes are given as human symbols even where the study used another organism, and not in the table's order.

Column: srep12159-s2.xls-Downregulated_genes-Table_S2_mRNA_profile
Caption: Supplementary Table S2
Genes (91): DDIT3 DUSP1 PLXND1 FNDC3B PTS SEC14L1 PPP1R15A FOS CD83 HES1 NAMPT ACBD3 PHLDA1 NXT1 KLHL26 PLK2 ZFAND5 PDE4B MCL1 ALG13 PFKFB3 AREG NUP98 ARL4A DUSP10 GABPB1 TUBB2A MAFF RAB8B IFNGR1 CCR6 BHLHE40 ME1 CDKN1A SCRN1 BTG2 URB1 PTP4A1 CXCL2 ATF3 SPRY1 CCNH NAP1L3 NR4A2 IER3 RGS2 TLE1 ZFP36 SMAD7 FTH1 TNF ZC3H12A TENT5A ELL2 KLF6 IKZF5 GNA13 CXCL8 GADD45B IL18RAP FEM1C SKIL WDR33 JMJD6 IER5 IER2 LMNA RORA DICER1 NR1D2 JUND ZBTB16 NR4A3 RGCC MED21 GADD45A CPD NFKBIA JUN FOSL2 CCL20 FOSB ZNF165 SLC7A5 ARIH1 KLHL7 ZNF614 ID1 G0S2 RMND5A IDS

Column: srep12159-s2.xls-Upregulated_genes-Table_S2_Continued
Caption: Supplementary Table S2
Genes (15): KHDC4 ZNF573 HLA-DRB4 NUP43 TEP1 HBB LRIF1 NMT2 KLHL22 CBR4 HERC4 GBP1 KLRC4 NQO2 MID1
